Paper: PMC13723040
Gene lists read by software from the paper's tables and supplementary files (Rummagene). Names were converted to human gene symbols, whatever the organism studied; row order is not kept.

Column: v1.xml-Table_1-Unnamed_0
Genes (6): AREG, BTC, CCN2, EGF, EREG, HBEGF
